Paper: PMC10101141
Source: Rummagene, which extracts columns of genes from supplementary tables. Genes are given as human symbols even where the study used another organism, and not in the table's order.

Column: spectrum.04082-22-s0001.xlsx-Arkusz1-Dataset_S1_Raw_Ct_values_of_qPCR_experiment_used_in_Figure_5a
Genes (65): AGER, ANXA1, AXL, B2M, C3, CALR, CD14, CD36, CD44, CD47, CEACAM3, CLEC7A, CLIC4, CNN2, CR1, CRK, CSF1, CSF2, CSK, DOCK2, ELMO1, FAS, FCER1G, FCGR1A, FCGR2A, FCGR2B, FYN, GAPDH, IFNG, IL33R, ITGAM, ITGAV, ITGB2, LYN, MAPK14, MIF, MSN, MYD88, NOD1, PIP5K1A, PLA2G4A, PLD1, PRKCE, PTEN, RAB5A, RAB7A, RAC1, RAC2, RALA, RALB, RAPGEF3, RHOA, RPLP0, SCARB1, SIRPB1, STX18, SYK, TBP, TGM2, TICAM1, TLR9, TNF, VAMP7, VAV1, WAS
